Paper: PMC11685225
Gene lists read by software from the paper's tables and supplementary files (Rummagene). Names were converted to human gene symbols, whatever the organism studied; row order is not kept.

Column: Table1.xls-Supplementary_Table1-Unnamed_0
Genes (992): A4GALT, ABCA1, ABCC9, ABL1, ACADVL, ACSL4, ACTB, ACTG1, ACTR3, ADAMTS4, ADAMTS9, ADH5, ADM, ADRM1, AEBP1, AFF4, AHCYL1, AHI1, AKAP12, ALKBH5, ANAPC11, ANKRD10, ANKRD11, ANKRD12, ANXA2, ANXA5, ANXA7, APLP2, ARF1, ARF4, ARFGAP3, ARHGDIA, ARID4B, ARID5B, ARL1, ARL6IP1, ARL6IP4, ARL8B, ARLN, ARPC2, ARPC3, ARRDC3, ARSG, ASH1L, ATF4, ATP13A3, ATP2B1, ATP5F1B, ATP5F1C, ATP5F1E, ATP5MC2, ATP5MF, ATP5MG, ATP5MJ, ATP5MK, ATP5PD, ATP5PF, ATP5PO, ATP6AP2, ATP6V0B, ATP6V0E1, ATP6V1E1, ATP6V1F, ATP6V1G1, ATRX, AUP1, AXL, AZIN1, B2M, B4GALT1, BACH1, BASP1, BCAP29, BCAP31, BHLHE40, BICC1, BLOC1S6, BNIP3, BNIP3L, BPNT2, BRD2, BRD4, BRI3, BRK1, BSG, BTG1, BTG3, BUB3, BUD31, BZW1, C11orf96, C12orf57, C19orf53, C1QBP, C1R, C1S, CALD1, CALM2, CALR, CALU, CAMLG, CAMTA1, CANX, CAP1, CAPN2, CAPZB, CAV1, CAV2, CAVIN1, CBX3, CCDC80, CCNL1, CCT3, CCT4, CD164, CD276, CD40, CD44, CD47, CD55, CD59, CD63, CD68, CD81, CD99, CDC37, CDC42, CDC50A, CDK4, CDKN1A, CDV3, CEBPB, CEBPD, CFL1, CFLAR, CHCHD2, CHIC2, CHMP2A, CHMP4B, CHMP5, CIAO2B, CKAP4, CLDND1, CLEC2B, CLIC1, CLIC4, CLK1, CLMP, CLTA, CLTC, CMSS1, CNBP, CNIH1, CNIH4, CNN3, COL18A1, COL1A2, COL4A1, COL4A2, COL6A1, COL6A2, COL6A3, COPB2, COPE, COPS2, COPS8, COQ10B, COX4I1, COX5A, COX5B, COX6A1, COX6B1, COX6C, COX7A2L, COX7B, COXFA4, CPE, CREB3L2, CREB5, CREG1, CSF3, CSNK1A1, CSNK2A1, CSNK2B, CST3, CSTB, CTDNEP1, CTHRC1, CTNNA1, CTNNB1, CTSD, CTSK, CTSL, CTSS, CTTN, CXCL1, CXCL3, CXCL8, CYB5R3, CYCS, CYSTM1, DAB2, DAD1, DARS1, DAZAP2, DBI, DCN, DDIT4, DDOST, DDT, DDX17, DDX18, DDX21, DDX24, DDX39B, DDX3X, DEGS1, DEK, DERL2, DHRS7, DLC1, DNAJA1, DNAJA2, DNAJB11, DNAJB6, DNAJB9, DNAJC3, DNAJC8, DNTTIP2, DRAM1, DRAP1, DSTN, DUSP1, DYNC1H1, DYNC1I2, DYNLL1, DYNLRB1, DYNLT1, DYNLT3, EDNRB, EEF1A1, EEF1B2, EEF1D, EEF2, EGFR, EGLN1, EID1, EIF1, EIF1B, EIF2S2, EIF2S3, EIF3A, EIF3B, EIF3F, EIF3I, EIF3J, EIF3K, EIF3L, EIF3M, EIF4A2, EIF4A3, EIF4E, EIF5, EIF5A, EIF5B, EIF6, ELK3, ELL2, ELOB, ELOC, EMP1, EMP3, ENO1, ENY2, EPAS1, EPS8, ERH, ERO1A, ERP44, ETS1, ETS2, EWSR1, FAM133B, FAM162A, FAM3C, FBL, FCGRT, FERMT2, FGFR1, FKBP1A, FKBP2, FKBP8, FMNL2, FNBP4, FNDC3A, FOSL1, FOSL2, FOXO3, FST, FSTL1, FTH1, FTL, G3BP1, GABARAP, GABARAPL1, GABARAPL2, GADD45B, GAPDH, GCC2, GCLM, GEM, GHITM, GINM1, GLRX3, GLS, GNAS, GNB1, GNB2, GNG12, GNG5, GOLGA4, GOLGB1, GPBP1, GRINA, GRPEL1, GSTO1, GSTP1, GTPBP4, GUK1, GYPC, H1-10, H2AJ, H2AZ1, H3-3B, HADHA, HADHB, HBP1, HDGF, HDLBP, HERPUD1, HEXB, HIF1A, HILPDA, HIPK2, HLA-A, HLA-B, HLA-E, HM13, HMGB2, HMGN1, HMGN2, HMOX1, HNRNPA0, HNRNPA1, HNRNPC, HNRNPD, HNRNPDL, HNRNPH1, HNRNPH3, HNRNPM, HNRNPR, HNRNPU, HP1BP3, HSBP1, HSP90AA1, HSP90AB1, HSP90B1, HSPA13, HSPA5, HSPA8, HSPD1, HSPE1, ICAM1, IER3, IER3IP1, IER5, IFI16, IFI27, IFITM2, IFITM3, IFRD1, IFT57, IGF2R, IGFBP4, IGFBP7, IL1R1, IL32, IL6, IL6ST, ILF2, ILF3, IMP3, IMPDH2, IQGAP1, ISCU, ITGA5, ITGAV, ITGB1, ITM2B, ITPRIP, JAK1, JMJD1C, JTB, JUN, JUNB, JUND, KAZN, KCNE4, KCNK1, KDELR1, KDELR2, KDM6B, KDM7A, KDSR, KHDRBS1, KIF5B, KMT2A, KMT2E, KRT10, KRTCAP2, KTN1, LAMA4, LAMP1, LAMP2, LAMTOR1, LAMTOR5, LDHA, LDHB, LGALS1, LGALS3, LGMN, LHFPL2, LIF, LIMS1, LMAN1, LMAN2, LMO4, LPP, LRPAP1, LRRC59, LRRFIP1, LTAP1, MACF1, MAFG, MAML2, MANF, MAP1B, MAP1LC3B, MAP2K1, MAP3K20, MAP4, MAP4K4, MAPK1IP1L, MAPK6, MARCKS, MCFD2, MCL1, MDH2, MECP2, MED10, MED28, MEDAG, MEIS2, MESD, METAP2, MGAT1, MGP, MGST3, MICOS10, MIER1, MLEC, MLF2, MMADHC, MME, MMP10, MMP14, MMP2, MMP3, MORC3, MORF4L1, MORF4L2, MPC2, MPHOSPH8, MPZL1, MRFAP1, MRPL14, MRPS18C, MRPS21, MSANTD3, MSN, MT-ATP6, MT-CO2, MT-CYB, MT-ND1, MT-ND2, MT-ND3, MT-ND4, MT-ND4L, MT-ND5, MT1E, MT1X, MT2A, MTCH1, MTDH, MTHFD2, MTPN, MYADM, MYDGF, MYL12A, MYL6, MYO1B, MZT2B, N4BP2L2, NAA20, NAA50, NAMPT, NAP1L1, NARS1, NASP, NBL1, NCK1, NCOA7, NDUFA11, NDUFAB1, NDUFAF2, NDUFAF3, NDUFB11, NDUFB4, NDUFB8, NDUFB9, NDUFC1, NDUFC2, NDUFS2, NDUFV2, NENF, NFIB, NFIL3, NFKB1, NFKB2, NFKBIA, NFKBIZ, NID1, NIFK, NINJ1, NKTR, NNMT, NOL7, NONO, NOP10, NOP53, NPC2, NPM1, NR3C1, NSA2, NSRP1, NUCKS1, NUDC, OAZ1, OCIAD1, OPTN, OSBPL8, OSMR, OST4, OSTC, P4HA1, P4HB, PA2G4, PABPC1, PAK2, PAPOLA, PAPPA, PARK7, PCBP1, PCBP2, PCNP, PDAP1, PDCD5, PDCD6, PDGFRB, PDIA3, PDIA6, PDLIM4, PDPN, PEA15, PFDN2, PFDN5, PFN1, PGAM1, PGK1, PGM3, PGRMC1, PHB2, PHC2, PHLDA1, PID1, PJA2, PKM, PLAUR, PLEKHM2, PLEKHO1, PLIN2, PLPP3, PMP22, PNISR, PNN, PNPLA8, PNRC1, PNRC2, POLR2F, POLR2K, POLR2L, POMP, PPA1, PPDPF, PPIA, PPIB, PPIG, PPM1G, PPP1R15A, PPP2R1A, PPP4R2, PRDX1, PRDX4, PRDX5, PRELID1, PRKAR1A, PRKG1, PRMT1, PRNP, PRP4K, PRPF38B, PRPF40A, PRRX1, PSAP, PSMA1, PSMA3, PSMA4, PSMA7, PSMB3, PSMB5, PSMB6, PSMB7, PSMC1, PSMC3, PSMC6, PSMD2, PSMD4, PSMD8, PSME1, PSME2, PTEN, PTGES, PTGS2, PTMA, PTMS, PTP4A1, PTP4A2, QKI, RAB11A, RAB13, RAB1A, RAB21, RAB2A, RAB7A, RAB8B, RABAC1, RAC1, RACK1, RAD23A, RAN, RAP1B, RASSF8, RBBP4, RBM3, RBM39, RBM8A, RBMS1, RBMX, RBPJ, RCN1, RCN3, REEP5, RER1, REXO2, RHOA, RHOC, RHOQ, RIPK2, RND3, RNF149, RNF181, RNF7, RNH1, RNMT, RNPS1, ROCK2, ROMO1, RORA, RPL13, RPL14, RPL15, RPL17, RPL18A, RPL19, RPL22, RPL23, RPL23A, RPL24, RPL26, RPL27, RPL28, RPL31, RPL34, RPL36, RPL36AL, RPL37, RPL37A, RPL38, RPL39, RPL4, RPL41, RPL5, RPL6, RPL8, RPLP1, RPLP2, RPN1, RPN2, RPS10, RPS12, RPS14, RPS15, RPS15A, RPS18, RPS19, RPS2, RPS20, RPS21, RPS23, RPS24, RPS26, RPS27, RPS27L, RPS28, RPS29, RPS3, RPS4X, RPS5, RPS9, RPSA, RRAGA, RRBP1, RSPO3, RSRC2, RTN4, RTRAF, RUNX1, S100A10, S100A11, S100A16, S100A6, SAMD4B, SAP18, SARAF, SAT1, SBDS, SCAF11, SDC2, SDCBP, SDF4, SEC11A, SEC22B, SEC31A, SEC61A1, SEC61B, SEC61G, SEC62, SEC63, SELENOF, SELENOK, SELENOM, SELENOS, SEPTIN7, SERBP1, SERF2, SERINC1, SERINC3, SERPINE1, SERPINE2, SERPING1, SET, SETD5, SF1, SF3B1, SF3B5, SFPQ, SFT2D1, SGIP1, SH3BGRL3, SH3BP5, SH3GLB1, SKP1, SLC25A3, SLC25A5, SLC25A6, SLC2A3, SLC39A1, SLC39A14, SLC3A2, SLC43A3, SLC4A7, SLC7A2, SLIRP, SLTM, SMIM3, SNAPC1, SNRPB2, SNRPD1, SNRPD2, SNRPE, SNRPF, SNRPG, SNU13, SNX3, SNX9, SOD1, SOD2, SON, SOX4, SP100, SPAG9, SPART, SPCS1, SPCS2, SPCS3, SPHK1, SPPL2A, SPRY2, SQSTM1, SRGAP1, SRGN, SRI, SRM, SRP14, SRP19, SRP54, SRP72, SRPRA, SRRM1, SRRM2, SRSF10, SRSF11, SRSF2, SRSF3, SRSF5, SRSF7, SRSF9, SSB, SSBP1, SSR1, SSR2, SSR3, SSR4, ST13, STRAP, SUB1, SUGT1, SURF4, SYPL1, TAF1D, TAF7, TAGLN2, TANK, TARS1, TAX1BP1, TBC1D15, TBCA, TCEAL9, TCF25, TCP1, TERF2IP, TFPI, TGIF1, THBS2, TIMP1, TKT, TLE4, TLN1, TMA7, TMBIM4, TMBIM6, TMCO1, TMED10, TMED2, TMED5, TMED7, TMED9, TMEM167A, TMEM205, TMEM208, TMEM230, TMEM258, TMEM259, TMEM38B, TMEM59, TMSB10, TMSB4X, TNFAIP2, TNFAIP3, TNFAIP6, TNFAIP8, TNFRSF12A, TNIP1, TOMM20, TOMM7, TOP1, TPM2, TPM3, TPM4, TPR, TRA2B, TRAM1, TRIR, TRMT112, TUBA1B, TUBA1C, TUBB, TUBB6, TUFM, TWIST1, TWIST2, TXN, TXNRD1, TYMP, UAP1, UBA2, UBA52, UBB, UBC, UBE2D2, UBE2D3, UBE2I, UBE2L3, UBE2M, UBE2N, UBE2V2, UBE2Z, UBXN4, UFM1, UGCG, UPP1, UQCRFS1, UQCRH, USP34, UXT, VAMP2, VAPA, VCP, VDAC1, VDAC2, VEGFA, VGLL4, VIM, VMP1, VPS13C, WASF2, WDR45B, WDR83OS, WIPI1, WSB1, WTAP, XBP1, XRCC5, XRN2, YBX1, YBX3, YME1L1, YPEL2, YPEL5, YWHAE, YWHAZ, YY1, ZBTB38, ZEB2, ZFAND5, ZFP36, ZFP36L1, ZFR, ZNF207, ZNF292, ZNF638, ZRANB2
